Gene lists read by software from the paper's tables and supplementary files (Rummagene). Names were converted to human gene symbols, whatever the organism studied; row order is not kept.

Genes (8): DDX25 ELAVL3 IGF2BP1 IGF2BP3 LIN28B MEX3A MKRN3 MSI1
Column: 41392_2025_2515_MOESM2_ESM.xlsx-Table_6-Unnamed_2

Paper: PMC12739169
